Paper: PMC6027190
Gene lists read by software from the paper's tables and supplementary files (Rummagene). Names were converted to human gene symbols, whatever the organism studied; row order is not kept.

Column: pharmaceutics-10-00044.nxml--Name; pharmaceutics-10-00044.nxml--Formulation
Caption: **Table 5**  Extruder torque measurements, melt flow rates of polymers, and melt-blend formulations. Extruder torque measurements were recorded during twin-screw hot-melt extrusion compounding and are a measure of melt viscosityPVP-VAPCLF1F2F3F4F5F6F7F8F9F10F11
Genes (9): ATP5PF F7 F2 F9 F5 F8 F10 F3 F11
